Paper: PMC8172526
Gene lists read by software from the paper's tables and supplementary files (Rummagene). Names were converted to human gene symbols, whatever the organism studied; row order is not kept.

Column: v1.xml-Table_1-Unnamed_0
Genes (15): NAF1, CHKB, TERT, RPN1, ACYP2, TERF1, POT1, DCAF4, SH3PXD2A, RTEL1, TERF2, SAMHD1, ZNF676, TCL1A, RFWD3
